Paper: PMC8358038
Gene lists read by software from the paper's tables and supplementary files (Rummagene). Names were converted to human gene symbols, whatever the organism studied; row order is not kept.

Column: 41598_2021_95394_MOESM1_ESM.docx-0-Genes
Caption: and 95 °C for 15 s, 60 °C for 15 s. The primers (Table **S1**)  Supplementary Information
Genes (5): BCL2, CASP8, MLKL, RIPK1, RIPK3

Column: 41598_2021_95394_MOESM1_ESM.docx-1-Unnamed_0
Caption: and 95 °C for 15 s, 60 °C for 15 s. The primers (Table **S1**)  Supplementary Information
Genes (6): BCL2, CASP3, CASP8, MLKL, RIPK1, RIPK3
